Gene lists read by software from the paper's tables and supplementary files (Rummagene). Names were converted to human gene symbols, whatever the organism studied; row order is not kept.

Genes (6): CASP8, MLLT10, MTHFR, MTR, MTRR, XRCC1
Column: ott-10-1875.nxml--Gene
Caption: P<0.001. In addition, the existence of publication bias was excluded (Figure 2B and C, **Table 4**)  Begg’s test and Egger’s test datazMLLT10CASP8XRCC1MTHFRMTRRMTR

Paper: PMC5378443
